Paper: PMC12339361
Source: Rummagene, which extracts columns of genes from supplementary tables. Genes are given as human symbols even where the study used another organism, and not in the table's order.

Column: 41587_2024_2516_MOESM1_ESM.pdf-1-IL1R1
Genes (8): FBXW11, NFKBIA, IRAK1, IKBKG, CHUK, TRAF6, MAP3K7, CUL1

Column: 41587_2024_2516_MOESM1_ESM.pdf-1-PSMB1
Genes (6): PSMA7, SKP1, NEDD8, PSMB6, IRAK4, IKBKB

Column: 41587_2024_2516_MOESM1_ESM.pdf-1-TNFRSF1A
Genes (7): IKBKG, TRADD, RIPK1, CUL1, MAP3K7, NFKBIA, CHUK

Column: 41587_2024_2516_MOESM1_ESM.pdf-1-PSMB1_1
Genes (7): NEDD8, SKP1, TRAF2, PSMA7, IKBKB, FBXW11, PSMB6
